Source: Rummagene, which extracts columns of genes from supplementary tables. Genes are given as human symbols even where the study used another organism, and not in the table's order.

Genes (6): B4GALNT2 CDV3 CSMD2 DOCK4 SMIM30 TRIT1
Column: 41598_2024_56003_MOESM1_ESM.xlsx-Supp_Table_7-Unnamed_5

Paper: PMC10997796
